Source: Rummagene, which extracts columns of genes from supplementary tables. Genes are given as human symbols even where the study used another organism, and not in the table's order.

Genes (14): PHLDB2 HSPB7 C1QTNF7 ADH1B ZNF521 PTGIS CH25H PTGER3 GFPT2 OGN PDP1 ZFHX4 SUSD5 CCDC80
Column: BMRI2020-7594098.nxml--Gene_name
Caption: 15 genes with a p value of < 0.001 were used for further analyses (**Table 1**)  Top 15 genes significantly correlated with the overall survival of ovarian cancer patientsHSPB7PPM2CZFHX4ADH1BCH25HGFPT2OGNSUSD5CCDC80ZNF521PHLDB2PTGER3C1QTNF7LOC158830PTGIS

Paper: PMC7749778
